Paper: PMC4947696
Gene lists read by software from the paper's tables and supplementary files (Rummagene). Names were converted to human gene symbols, whatever the organism studied; row order is not kept.

Column: bjc2016169a.nxml--Gene_name
Caption: The top 10 genes ranked for association with metastasis development are included in **Table 1**  ANN ranked gene list showing association with prostate cancer metastasisAMACRDLX2PCA3HMMRMYO6FLJ20041RHO7ADE2H1PACE4HOXC6
Genes (8): DLX2, RND2, PAICS, HOXC6, PCSK6, HMMR, AMACR, MYO6
